Paper: PMC6987099
Gene lists read by software from the paper's tables and supplementary files (Rummagene). Names were converted to human gene symbols, whatever the organism studied; row order is not kept.

Column: 41467_2019_14259_MOESM3_ESM.xlsx-S_Fig_17a-Unnamed_1
Genes (23): HNF4A, ZEB1, TP53, FOXA2, ESR1, SUZ12, SMAD4, RELA, VDR, STAT3, REST, GATA1, ZC3H11A, EGR1, MYOD1, SPI1, NFE2L2, EZH2, GATA2, IRF8, RUNX1, TP63, PPARD
